Paper: PMC11806418
Gene lists read by software from the paper's tables and supplementary files (Rummagene). Names were converted to human gene symbols, whatever the organism studied; row order is not kept.

Column: fcaf034_supplementary_data.pdf-0-Unnamed_3
Genes (12): MTOR, PIK3CA, AKT3, CDKL5, FGFR1, OFD1, TSC1, DEPDC5, COL4A1, SLC35A2, TSC2, NPRL3
